Paper: PMC9522910
Source: Rummagene, which extracts columns of genes from supplementary tables. Genes are given as human symbols even where the study used another organism, and not in the table's order.

Column: fimmu-13-991044.nxml--Human_gene
Caption: and includes six homologs in human, termed GSDMA, GSDMB, GSDMC, GSDMD, GSDME/DFNA5, and DFNB59 (**Table 1**)  Properties and functions of gasdermin family proteinsGSDMAGSDMBGSDMCGSDMDDFNA5DFNB59
Genes (6): GSDME GSDMA GSDMC GSDMB PJVK GSDMD
